Paper: PMC3885026
Gene lists read by software from the paper's tables and supplementary files (Rummagene). Names were converted to human gene symbols, whatever the organism studied; row order is not kept.

Column: e-69-o1746.pdf-2-Unnamed_0
Genes (14): C12orf57, C2, C3, C4A, C5, C6, C7, C9, H1-0, HM13, HMX1, HSPB8, RLN2, SUPT20H
